Source: Rummagene, which extracts columns of genes from supplementary tables. Genes are given as human symbols even where the study used another organism, and not in the table's order.

Genes (17): CCL19, CCL4, CCL5, CX3CL1, CXCL8, CXCR1, FOS, IRF7, IRF9, LY96, NFKBIA, NFKBIZ, P2RX7, RIPK2, TNFRSF11B, TNFRSF6B, TNFRSF8
Column: Table_1.docx-0-Gene_names_1
Caption: the increased secretion of cytokines IL1β and IL-8 and chemokines CX3CL1 and CCL4 ( **Table S1**)  Click here for additional data file

Genes (29): ALOX5, CCL19, CCL4, CCR2, CCR6, CD40, CXCR1, FAS, GGT5, IFIH1, IL10RA, IL10RB, IL13RA2, IL1R2, IL33R, IRF7, IRF9, LITAF, LY96, MAP3K8, P2RX7, PTGER2, RIPK2, SOCS3, SPP1, TNFAIP3, TNFRSF11B, TNFRSF6B, TNFRSF8
Column: Table_1.docx-1-Gene_names
Caption: the increased secretion of cytokines IL1β and IL-8 and chemokines CX3CL1 and CCL4 ( **Table S1**)  Click here for additional data file

Genes (16): CD40, GHRH, HPRT1, IKBKE, MAP3K14, MAP3K8, MYD88, NPY, POMC, PTGER3, PTGER4, PTGIS, PTGS2, SOCS3, SST, STAT1
Column: fimmu-14-1193798.nxml--Target_gene
Caption: of cDNA. The target genes and HPRT loading control gene primers are shown in **Table 1**  Primers used for quantitative real-time PCRHPRTCD40IKBKEGHRHIL1βSSTMAP3K14MAP3K8MYD88NPYPOMCCOX-2SOCS3STAT1TLR1BPGISPGDSEP2EP3EP4mPGEs-1

Paper: PMC10189118
